Paper: PMC10844292 (part 1 of 5)
Source: Rummagene, which extracts columns of genes from supplementary tables. Genes are given as human symbols even where the study used another organism, and not in the table's order.

Column: 41467_2024_45213_MOESM1_ESM.pdf-6-Marker
Genes (6): FUT4 CD8A CEACAM8 CD19 ENPP3 CD4

Column: 41467_2024_45213_MOESM1_ESM.pdf-7-Marker
Genes (28): ENTPD1 IL7R ICOS LAG3 BTLA CD24 CXCR3 CCR2 HAVCR2 CCR5 CR2 NT5E CD40LG TNFRSF4 CCR6 CXCR4 IL2RB CXCR5 CD27 ITGAE CD274 CD38 CD69 CCR7 CD28 CD86 KLRB1 SELL

Column: 41467_2024_45213_MOESM6_ESM.xlsx-BC_A_FlareV_vs_FlareB-marker
Genes (90): IGBP1 BAX ITGB2 CR2 ATF6B CD52 APOBEC3C MYC MYO18A GAPDH BTG1 BACH2 CD37 FOXO1 LAMP1 DOCK8 RGS1 LIPA CD79A IL23R APOBEC3G CD74 LYN TRIB2 RIPOR2 FYN RUNX3 MZB1 VPREB3 ITGA4 TCL1A BTLA EGR1 IRF8 BLNK GNAI2 LY86 IFITM2 DUSP1 IL4R CCR7 CASP5 BLK LAT2 POU2AF1 CXCR4 CD200 SELL IRF4 LTB MS4A1 CD40 BIN2 LGALS9 DUSP2 CD79B CD24 MYD88 CD72 PAX5 RNASE6 NIBAN3 TNFRSF13C S100A10 JUNB IKZF1 PTPRC FOSB RPN2 CD22 FCER2 PIK3IP1 IFITM3 YBX3 JCHAIN CXCR5 CD48 VPS28 CD44 ANXA5 NT5E PIK3AP1 CD63 BIRC3 CD69 JUN IFNGR1 STAT6 IL6 ITGAE

Column: 41467_2024_45213_MOESM6_ESM.xlsx-BC_A_FlareV_vs_RemV-marker
Genes (88): PIK3AP1 VPS28 IKZF1 ITGA4 IL6 TCL1A IRF8 CD69 CXCR5 MS4A1 CD63 CD79B CD200 TRIB2 CD22 RNASE6 GAPDH BIRC3 PIK3IP1 FYN CD24 IRF4 JUNB LAMP1 BLK CASP5 IL4R LGALS9 SELL NIBAN3 LIPA BTLA VPREB3 JUN IGBP1 APOBEC3C MZB1 PAX5 JCHAIN IFITM2 STAT6 MYD88 BLNK ATF6B NT5E BAX CD79A LY86 MYC PTPRC ITGAE CD37 S100A10 CD72 POU2AF1 DUSP1 CD48 CR2 LAT2 CXCR4 IFITM3 CD40 YBX3 DOCK8 EGR1 RPN2 BIN2 CCR7 GNAI2 BACH2 DUSP2 CD52 MYO18A LYN FOXO1 CD74 RIPOR2 APOBEC3G RGS1 BTG1 IL23R LTB FCER2 FOSB CD44 TNFRSF13C ITGB2 RUNX3

Column: 41467_2024_45213_MOESM6_ESM.xlsx-BC_A_RemV_vs_RemB-marker
Genes (86): RUNX3 GAPDH FYN CD52 RNASE6 LAMP1 IRF8 GNAI2 IFITM3 POU2AF1 BIRC3 CXCR5 MZB1 YBX3 ITGA4 EGR1 CD44 MYD88 STAT6 PIK3IP1 CD48 BLK CD79B IFITM2 TRIB2 FOSB CD37 PAX5 MYO18A LAP3 IKZF1 BTG1 CCR7 NIBAN3 CR2 IL4R RIPOR2 DOCK8 LGALS9 FCER2 RGS1 BLNK LAT2 CD74 MS4A1 IL23R ATF6B JUN DUSP1 CD200 CD22 TNFRSF13C SELL VPS28 PTPRC CD69 CASP5 IGBP1 CD72 BAX LIPA JUNB CXCR4 JCHAIN NT5E LYN BIN2 PIK3AP1 APOBEC3C DUSP2 TCL1A IL6 CD79A ITGAE CD40 VPREB3 ITGB2 IRF4 MYC S100A10 LTB LY86 BTLA CD24 APOBEC3G RPN2

Column: 41467_2024_45213_MOESM6_ESM.xlsx-BC_B_FlareB_vs_RemB-marker
Genes (96): FOSB CD9 POU2AF1 IRF4 CD52 IL23R ANXA5 VSIR CASP5 JUN ARL4C FYN LTB CD1C YBX3 IGBP1 BLK IFNGR1 DOCK8 IL6 LAMP1 ATF6B IL4R LYN TNFRSF13C S100A10 VPS28 LAP3 CR2 DUSP2 TRIB2 RNASE6 MYC MZB1 MYD88 RPN2 BTLA PAX5 CD74 CD72 CXCR4 TCL1A BIRC3 PIK3IP1 PIK3AP1 CD63 LGALS9 PTPRC CD79B CD79A CD24 APOBEC3C GNAI2 RUNX3 IFITM3 CD22 CD200 FOXP1 BAX BTG1 CD37 BIN2 FOXO1 FCER2 GAPDH EGR1 NIBAN3 PDIA6 JUNB RGS1 ITGB2 IRF8 CD40 BLNK IKZF1 CXCR5 ITGA4 IFITM2 APOBEC3G ITGAE MYO18A JCHAIN LY86 CCR7 LAT2 STAT6 DUSP1 CD69 LIPA SELL VPREB3 MS4A1 CD48 RIPOR2 CD44 FTH1

Column: 41467_2024_45213_MOESM6_ESM.xlsx-BC_B_FlareV_vs_FlareB-marker
Genes (97): CD63 PIK3IP1 VPREB3 IKZF1 CD1C BLK IRF4 YBX3 BTG1 LAMP1 TCL1A ITGB2 JUN BIRC3 S100A10 CD52 NIBAN3 DOCK8 FOXO1 IGBP1 IFNGR1 IFITM3 CD72 MZB1 PAX5 RUNX3 IRF8 RIPOR2 EGR1 BAX DUSP1 TNFRSF13C LAT2 LYN GAPDH LY86 CD40 MYO18A MYC APOBEC3G PIK3AP1 IL6 FTH1 ATF6B CXCR4 CCR7 ARL4C STAT6 FCER2 FOSB LIPA ANXA5 JUNB CD79A CD44 BACH2 FOXP1 CXCR5 SELL FYN VSIR CD22 BIN2 IL23R MYD88 CR2 APOBEC3C CD69 RGS1 IL4R RNASE6 CD74 CD24 PDIA6 GNAI2 RPN2 CD200 CASP5 ITGAE VPS28 MS4A1 XBP1 CD79B TRIB2 BLNK BTLA IFITM2 JCHAIN ITGA4 CD37 PTPRC DUSP2 LGALS9 CD48 CD9 POU2AF1 LTB

Column: 41467_2024_45213_MOESM6_ESM.xlsx-BC_B_FlareV_vs_RemV-marker
Genes (94): MYD88 BIRC3 IFNGR1 IRF8 IGBP1 FOXO1 APOBEC3C CD40 CD37 CD200 DOCK8 TCL1A TNFRSF13C ITGB2 LAT2 BTLA ANXA5 EGR1 RNASE6 LIPA BLK BLNK CD48 JUNB IL4R FOXP1 ATF6B TRIB2 IFITM2 STAT6 BTG1 FYN VSIR PAX5 BAX IL23R MYC APOBEC3G PTPRC CD69 RUNX3 ITGAE CD44 CXCR4 CASP5 S100A10 FTH1 IKZF1 CD9 CD74 DUSP1 CD79B FCER2 NIBAN3 JCHAIN POU2AF1 RGS1 CD52 BIN2 SELL JUN RPN2 IFITM3 LAMP1 MS4A1 XBP1 IRF4 VPS28 LY86 FOSB MYO18A CD22 CCR7 BACH2 CD72 RIPOR2 PIK3IP1 LGALS9 GNAI2 PIK3AP1 CD63 CXCR5 DUSP2 YBX3 MZB1 CD24 CR2 GAPDH ITGA4 LTB LYN VPREB3 PDIA6 CD79A

Column: 41467_2024_45213_MOESM6_ESM.xlsx-BC_B_RemV_vs_RemB-marker
Genes (92): IFITM3 MYD88 BTG1 ITGAE DUSP2 IFITM2 CCR7 CD44 GAPDH IRF8 CD1C ATF6B CXCR5 CD48 BLK CD79B CR2 MYO18A JUNB FYN APOBEC3G FCER2 ITGB2 LYN BIN2 PIK3AP1 CD9 CD24 CD40 TRIB2 APOBEC3C BAX MYC RPN2 FOSB IL4R POU2AF1 LAMP1 BLNK JUN CXCR4 DUSP1 ARL4C MS4A1 FTH1 PTPRC VPREB3 CD200 LIPA IKZF1 JCHAIN FOXO1 PIK3IP1 CD72 IL6 CASP5 TCL1A STAT6 IGBP1 PDIA6 YBX3 LTB IL23R GNAI2 ITGA4 IRF4 RNASE6 NIBAN3 LAP3 SELL RUNX3 CD37 PAX5 BIRC3 CD63 LGALS9 DOCK8 CD79A LY86 MZB1 ANXA5 EGR1 LAT2 CD69 CD52 CD74 CD22 TNFRSF13C RIPOR2 RGS1 VPS28 BTLA

Column: 41467_2024_45213_MOESM6_ESM.xlsx-BC_C_FlareB_vs_RemB-marker
Genes (97): FOXP1 LAMP1 TNFRSF13C ITGA4 CXCR5 BCL2A1 RIPOR2 PIK3AP1 GAPDH JCHAIN BTG1 BLK CD1C LTB ANXA5 PAX5 CD72 LAT2 PTPRC BLNK ITGAE DUSP1 IRF8 CD37 LGALS1 MYC IL6 LYN VSIR CBLB CD69 IKZF1 IFITM3 FCER2 CR2 BIN2 LGALS9 S100A10 CD48 CASP5 PIK3IP1 CXCR4 CD74 FYN FTH1 DUSP2 IL23R LY86 MYD88 FOSB BIRC3 APOBEC3G BCL2 CD22 MYO18A CD79B CD79A ATF6B IGBP1 CD27 JUN DOCK8 IL4R ITGAM RPN2 IFITM2 CCR7 APOBEC3C CD52 VPREB3 GNAI2 ITGB2 CD24 EGR1 MZB1 STAT3 NCR3 IRF4 AIM2 CD44 RUNX3 NIBAN3 RGS1 CD63 RNASE6 SELL TNF STAT6 PDIA6 VPS28 JUNB YBX3 MS4A1 LIPA POU2AF1 CD40 BAX

Column: 41467_2024_45213_MOESM6_ESM.xlsx-BC_C_FlareV_vs_FlareB-marker
Genes (101): IL6 CNOT2 APOBEC3G PDIA6 CD22 BLK RGS1 STAT3 AIM2 DUSP2 MYC JCHAIN FOXP1 POU2AF1 FYN PTPRC IRF4 TRIB2 ITGAE LGALS1 IRF8 ITGAM VSIR CR2 PIK3IP1 BTG1 LAMP1 LIPA CD69 GAPDH LYN ATF6B DUSP1 IL4R FTH1 CXCR5 NIBAN3 ANXA5 APOBEC3C JUN FCER2 RUNX3 CD74 VPS28 CD40 IFITM3 VPREB3 BAX TNFRSF13C XBP1 BLNK TCF4 ITGB2 CASP5 FOSB LGALS9 IKZF1 CD24 S100A10 BIRC3 GNAI2 RPN2 PIK3AP1 MZB1 CD79A MYO18A BCL2 CCR7 CXCR4 IGBP1 ARL4C LY86 MYD88 EGR1 BCL2A1 CD79B CD63 IFNGR1 MS4A1 CD1C RIPOR2 LAT2 STAT5A CD37 CD72 IL23R ITGA4 DOCK8 PAX5 BIN2 SELL CD52 LTB IFITM2 JUNB YBX3 NCR3 CD27 CD44 STAT6 CD48

Column: 41467_2024_45213_MOESM6_ESM.xlsx-BC_C_FlareV_vs_RemV-marker
Genes (98): CXCR5 CD24 S100A10 TNFRSF13C CD79B RUNX3 CD74 BCL2 IKZF1 APOBEC3G CD63 CXCR4 CD69 BTG1 BIN2 JCHAIN IGBP1 LGALS1 CD79A CD40 IL23R GAPDH BLNK CD1C FOXP1 PAX5 PIK3AP1 EGR1 TCF4 IL6 ARL4C CCR7 LIPA ITGB2 PTPRC LTB CD72 MYO18A CD22 NCR3 PDIA6 IL4R FOSB JUN VPREB3 ITGAE STAT6 RGS1 ANXA5 IFITM2 TRIB2 CD27 CD48 PIK3IP1 MYD88 RIPOR2 LGALS9 IFNGR1 FYN STAT3 GNAI2 SELL CASP5 AIM2 DUSP1 MYC ITGAM IFITM3 CD52 STAT5A APOBEC3C CD37 BIRC3 DOCK8 MS4A1 BCL2A1 RPN2 XBP1 LYN BLK VSIR CNOT2 LY86 IRF4 CD44 NIBAN3 BAX FCER2 LAT2 LAMP1 FTH1 IRF8 VPS28 ATF6B MZB1 DUSP2 JUNB POU2AF1

Column: 41467_2024_45213_MOESM6_ESM.xlsx-BC_C_RemV_vs_RemB-marker
Genes (90): CD48 EGR1 FOXP1 CD74 VSIR RUNX3 CBLB BIRC3 IL23R IKZF1 ATF6B LIPA LAMP1 PAX5 PTPRC GNAI2 RNASE6 MZB1 CD40 FOSB ITGAE TNF BLNK CD1C STAT6 IL6 FTH1 CXCR4 APOBEC3C CCR7 FYN VPREB3 BLK LTB IFITM3 CXCR5 PIK3AP1 RGS1 JCHAIN IFITM2 CD24 AIM2 CD72 CD52 DUSP2 JUNB S100A10 CD22 DOCK8 CD79B TNFRSF13C MYO18A MYD88 IRF8 LGALS9 NIBAN3 ITGB2 RIPOR2 RPN2 CD69 ITGA4 CD27 CD63 VPS28 LGALS1 JUN ANXA5 DUSP1 PDIA6 CD79A BIN2 POU2AF1 MS4A1 MYC CASP5 SELL BTG1 CD37 BAX LY86 IGBP1 LAT2 CD44 GAPDH PIK3IP1 FCER2 BCL2A1 LYN BCL2 APOBEC3G

Column: 41467_2024_45213_MOESM6_ESM.xlsx-BC_D_FlareB_vs_RemB-marker
Genes (92): LTB PIK3IP1 ITGAE CD63 PDIA6 CCR7 BIN2 ATF6B JUNB XBP1 IRF4 RIPOR2 NIBAN3 FCER2 AIM2 LIPA PTPRC RGS1 LY86 FYN DOCK8 BLNK VSIR CXCR5 LGALS9 CASP5 STAT3 IKZF1 MYC CD79B MS4A1 CD79A ANXA5 CD40 STAT5A ITGAM BIRC3 LGALS1 CD37 PIK3AP1 LAT2 GNAI2 DUSP1 LYN CD86 FOSB BTG1 EGR1 RUNX3 CD27 BLK ITGA4 CXCR4 CD74 STAT6 BAX JCHAIN RPN2 IL4R PAX5 VPREB3 APOBEC3C CD24 VPS28 NT5E MYO18A IFITM2 CD48 CCL5 MZB1 SELL JUN TNFRSF13C CD69 DUSP2 POU2AF1 CD44 LAMP1 S100A10 IGBP1 BCL2A1 IL23R TRIB2 MYD88 ITGB2 GAPDH IRF8 APOBEC3G CD22 BCL2 CD52 IFITM3

Column: 41467_2024_45213_MOESM6_ESM.xlsx-BC_D_FlareV_vs_FlareB-marker
Genes (94): CD40 RIPOR2 BCL2 IFITM3 CASP5 CD44 BLNK LAT2 SELL CCR7 CXCR5 GNAI2 ITGA4 ENTPD1 MYC RUNX3 FOSB CD48 VSIR JCHAIN JUNB PDIA6 CD52 DUSP2 EGR1 RPN2 IKZF1 MZB1 LGALS9 ATF6B IL23R IFITM2 PAX5 FYN VPS28 IRF4 CD69 ANXA5 XBP1 BTG1 PTPRC STAT5A PIK3AP1 NT5E CYB5B APOBEC3G GAPDH IL4R LAMP1 BAX S100A10 TNFRSF13C FCER2 CD22 MYO18A RGS1 LY86 CD86 VPREB3 BIN2 LGALS1 DOCK8 CNOT2 TRIB2 LTB PIK3IP1 CD74 CD79B APOBEC3C MS4A1 CD79A ITGAE CD24 CD27 IGBP1 CD63 BCL2A1 CCL5 ITGB2 AIM2 JUN MYD88 BLK POU2AF1 LIPA IRF8 STAT6 CXCR4 ITGAM DUSP1 STAT3 BIRC3 LYN CD37

Column: 41467_2024_45213_MOESM6_ESM.xlsx-BC_D_FlareV_vs_RemV-marker
Genes (95): CXCR4 ITGA4 AIM2 LIPA POU2AF1 IL23R CASP5 VSIR STAT5A CD74 CCR7 IKZF1 EGR1 CD79A MYD88 PAX5 ENTPD1 PDIA6 STAT6 MZB1 YBX3 CD22 GNAI2 DUSP2 XBP1 IFITM3 CXCR5 BTG1 FCER2 LYN BIN2 RPN2 ITGAM BLNK VPREB3 IGBP1 GAPDH DOCK8 IRF8 LGALS1 PTPRC CCL5 BLK JUN APOBEC3G FYN CD69 ATF6B BCL2A1 TRIB2 MYC CD52 RIPOR2 LTB ANXA5 TNFRSF13C VPS28 IL4R CD24 LGALS9 SELL CD37 JUNB MYO18A FOSB CD79B BCL2 CNOT2 CD86 JCHAIN PIK3AP1 CD63 CD27 IRF4 BIRC3 S100A10 LAT2 LY86 CYB5B CD40 CD44 LAMP1 BAX STAT3 PIK3IP1 NT5E RGS1 ITGB2 IFITM2 APOBEC3C ITGAE DUSP1 MS4A1 RUNX3 CD48

Column: 41467_2024_45213_MOESM6_ESM.xlsx-BC_D_RemV_vs_RemB-marker
Genes (89): RUNX3 LIPA TRIB2 RIPOR2 JCHAIN LGALS9 BIN2 CCR7 PAX5 PTPRC MZB1 JUNB LYN ANXA5 CD74 DUSP2 BLK LAT2 DUSP1 CD79A EGR1 APOBEC3G LY86 BCL2 LTB CD44 TNFRSF13C IRF8 CXCR4 VPREB3 BTG1 CD37 S100A10 VSIR ITGA4 PDIA6 PIK3IP1 CD86 ATF6B FYN ITGB2 LGALS1 IFITM3 CXCR5 CD22 IGBP1 RPN2 CD79B LAMP1 RGS1 SELL CASP5 FCER2 GAPDH ITGAE POU2AF1 CD63 CD40 ITGAM BLNK GNAI2 MS4A1 NIBAN3 MYD88 VPS28 AIM2 MYO18A BIRC3 STAT6 YBX3 IFITM2 BCL2A1 JUN CD69 DOCK8 CD27 IL23R FOSB MYC IL4R NT5E CD24 IKZF1 CD48 CD52 BAX PIK3AP1 APOBEC3C STAT5A

Column: 41467_2024_45213_MOESM6_ESM.xlsx-BC_E_FlareB_vs_RemB-marker
Genes (93): CD22 CD48 IFITM3 BIN2 PAX5 VPS28 NT5E ITGAE BIRC3 IRF8 PTPRC TRIB2 CD63 VPREB3 CXCR4 GNAI2 MZB1 CD44 RGS1 PIK3AP1 YBX3 CD200 IL23R STAT6 BLNK RUNX3 IRF4 TCL1A S100A10 BTLA IFITM2 FCER2 CD40 CASP5 CD72 BLK LAP3 BAX CXCR5 TNFRSF13C RPN2 GAPDH IGBP1 POU2AF1 LIPA CCR7 PDIA6 PIK3IP1 MS4A1 BTG1 NIBAN3 MYO18A CHI3L2 RNASE6 XBP1 LAT2 IL4R JUNB CD79B IKZF1 FYN ITGA4 FOSB IL6 CD52 CD74 ATF6B CD79A LYN APOBEC3G JUN LY86 DOCK8 CD69 JCHAIN DUSP1 LTB CR2 LAMP1 BACH2 CD37 ANXA5 APOBEC3C MYD88 MYC RIPOR2 FOXO1 FTH1 DUSP2 SELL LGALS9 CD24 ITGB2

Column: 41467_2024_45213_MOESM6_ESM.xlsx-BC_E_FlareV_vs_FlareB-marker
Genes (93): BTG1 TNFRSF13C BAX CD63 FOXO1 DUSP2 VPREB3 BCL2 MS4A1 CD37 PTPRC CASP5 LGALS9 FOSB CD200 CXCR5 YBX3 IL6 BACH2 PIK3AP1 ANXA5 BLNK IRF8 BIRC3 S100A10 ITGB2 LY86 CD79B MZB1 ITGAE IFITM2 LAT2 FTH1 NT5E CD74 PAX5 TCL1A RPN2 BIN2 APOBEC3C FYN CD44 BTLA PDIA6 RGS1 CXCR4 FCER2 SELL NIBAN3 GNAI2 PIK3IP1 XBP1 JUN POU2AF1 DUSP1 LAMP1 VSIR BLK ATF6B JUNB RNASE6 CR2 ITGA4 IGBP1 LTB VPS28 CCR7 MYD88 APOBEC3G IL4R CD52 TRIB2 CD72 CD24 JCHAIN STAT6 IRF4 LYN CD79A CD69 CD22 CD40 IL23R BCL2A1 MYO18A MYC CD48 RIPOR2 GAPDH DOCK8 IKZF1 LIPA RUNX3

Column: 41467_2024_45213_MOESM6_ESM.xlsx-BC_E_FlareV_vs_RemV-marker
Genes (93): IL23R XBP1 IL4R CD40 CD74 RUNX3 BIN2 YBX3 FCER2 BTG1 VPS28 IFITM2 CXCR5 VSIR ATF6B RNASE6 LGALS9 CD24 PIK3IP1 CASP5 BCL2 PTPRC FOXO1 LTB BAX BTLA PIK3AP1 CR2 RPN2 GAPDH CD72 CD79B DOCK8 LAT2 MYD88 LAMP1 MYO18A JUN BCL2A1 NIBAN3 RGS1 SELL CCR7 FOSB LY86 BIRC3 MYC CD52 STAT6 S100A10 BLK IRF8 ANXA5 NT5E CD69 MZB1 TNFRSF13C CD44 CXCR4 IFITM3 JCHAIN DUSP1 PAX5 POU2AF1 VPREB3 CD22 CD63 FTH1 FYN ITGA4 TCL1A ITGAE RIPOR2 IGBP1 BACH2 CD79A CD37 MS4A1 ITGB2 IL6 LYN CD200 TRIB2 BLNK GNAI2 IRF4 LIPA CD48 APOBEC3C IKZF1 DUSP2 JUNB APOBEC3G

Column: 41467_2024_45213_MOESM6_ESM.xlsx-BC_E_RemV_vs_RemB-marker
Genes (91): LIPA RIPOR2 CD79A CHI3L2 FOSB BTLA NT5E IL4R STAT6 CD48 CD40 RUNX3 RGS1 MYD88 PIK3IP1 BLNK YBX3 CD74 LGALS9 DUSP1 ATF6B MZB1 CD72 ITGAE FCER2 RPN2 PIK3AP1 NIBAN3 ITGB2 IFITM2 CD69 JCHAIN GAPDH IRF4 CCR7 BIRC3 POU2AF1 CASP5 IGBP1 RNASE6 PTPRC MS4A1 CXCR5 IKZF1 CD44 LYN IL23R FOXO1 BAX LY86 LAT2 ITGA4 MYC FTH1 BLK PAX5 CD200 DUSP2 IRF8 S100A10 LAP3 SELL TNFRSF13C IFITM3 LTB CD37 BIN2 LAMP1 TRIB2 CD79B BACH2 CXCR4 TCL1A FYN IL6 GNAI2 MYO18A APOBEC3C JUN BTG1 CD22 APOBEC3G JUNB DOCK8 VPS28 ANXA5 CD24 CD52 VPREB3 CR2 CD63

Column: 41467_2024_45213_MOESM6_ESM.xlsx-BC_F_FlareB_vs_RemB-marker; 41467_2024_45213_MOESM10_ESM.xlsx-Figure_4G-marker
Genes (103): AIM2 LIPA POU2AF1 TNFRSF17 SLC7A7 CYB5B SELPLG CD38 STAT3 CD63 ITGB2 LGALS1 CD86 XBP1 BIN2 MYD88 RIPOR2 ITGA4 RGS1 IFNGR1 CCR10 ATF6B IL12A IL2RB IL12RB1 STAT6 IFITM2 FAS ANXA5 CD300A TRIB2 CD40 LAP3 AIFM2 GAPDH CD44 CD79A MS4A1 LILRB4 YBX3 CD79B LYN LGALS3 CASP5 PTPRC PCNA RPN2 CD27 CD69 FCER2 IRF4 ADA BLNK CD52 PIK3AP1 CTSD ENTPD1 S100A10 BTG1 MYO18A DOCK8 CXCR4 JUNB KDELR1 IGBP1 VSIR BTLA CD70 CNOT2 JCHAIN CD48 SELL FOSB COPG1 BAX DUSP1 ELMO2 MZB1 LAT2 CCND2 IKZF1 APOBEC3C APOBEC3G NINJ2 MYC VPS28 TNFSF10 ITGAE PDIA4 LAMP1 PRDM1 JUN GNAI2 CD37 PASK RUNX3 ARL4C PDIA6 RNASE6 CD74 IL23R IL15RA GAB2

Column: 41467_2024_45213_MOESM6_ESM.xlsx-BC_F_FlareV_vs_FlareB-marker
Genes (105): PIK3AP1 POU2AF1 GAPDH LAP3 CD44 CD300A CD79B CD38 BTG1 IGBP1 ITGAE LAT2 CD52 ANXA5 LAMP1 FAS CXCR4 CD86 JUN STAT3 GAB2 PDIA4 DUSP1 APOBEC3G STAT6 AIFM2 COPG1 ITGA4 LYN BLNK S100A10 PRDM1 LGALS3 BTLA FOSB CASP5 IKZF1 JUNB SELPLG IFITM2 KDELR1 VSIR SELL RIPOR2 CD63 APOBEC3C BIN2 TNFRSF17 CCND2 MZB1 IRF4 ENTPD1 IL15RA YBX3 CXCR3 VPS28 ITGB2 RGS1 RPN2 IL2RB IL12RB1 CTSD BLK CD40 ATF6B CD79A IL12A BAX FCER2 AIM2 PASK CYB5B DOCK8 CD37 ADA CD74 LILRB4 SLC7A7 JCHAIN LIPA ARL4C PCNA XBP1 LGALS1 IL23R MYC CD69 RNASE6 IFNGR1 CNOT2 PDIA6 PTPRC CD27 TNFSF10 RUNX3 MYO18A CD70 MYD88 GNAI2 MS4A1 CD48 NINJ2 ELMO2 CCR10 TRIB2

Column: 41467_2024_45213_MOESM6_ESM.xlsx-BC_F_FlareV_vs_RemV-marker; 41467_2024_45213_MOESM10_ESM.xlsx-Figure_4K-marker
Genes (100): CXCR3 MZB1 CTSD BLNK TNFRSF17 CD70 ANXA5 POU2AF1 PCNA PDIA6 SELPLG VPS28 ENTPD1 RIPOR2 CD48 SELL CD86 ITGAE FCER2 IL12A LGALS1 CASP5 CXCR4 TRIB2 IGBP1 CD300A CCR10 YBX3 CD69 JUNB PTPRC STAT3 CD79A AIM2 XBP1 ITGB2 ITGA4 GAPDH APOBEC3G IKZF1 CD52 JCHAIN RGS1 STAT6 CD63 VSIR CD27 BAX LGALS3 BTG1 CD37 IL15RA PRDM1 NINJ2 DOCK8 SLC7A7 GNAI2 ATF6B CD40 FOSB PDIA4 APOBEC3C IRF4 IFITM2 LAT2 RUNX3 PASK MYD88 FAS JUN CNOT2 LAP3 TNFSF10 MYC LAMP1 CD38 BIN2 ADA BLK BTLA LYN CYB5B RNASE6 S100A10 MYO18A CD79B IL23R VEGFA ARL4C LILRB4 LIPA DUSP1 RPN2 AIFM2 KDELR1 CD44 MS4A1 COPG1 CCND2 CD74

Column: 41467_2024_45213_MOESM6_ESM.xlsx-BC_F_RemV_vs_RemB-marker
Genes (91): DOCK8 CD37 MYC RNASE6 IL23R IRF4 COPG1 ENTPD1 MYD88 IL15RA RUNX3 KDELR1 ATF6B LIPA PCNA FAS RGS1 APOBEC3G VPS28 APOBEC3C CD79A CD48 PASK CD69 CASP5 BLNK CYB5B MYO18A STAT3 CTSD PRDM1 CD27 MZB1 CD44 CD74 JUN CXCR4 BAX CD300A JUNB PTPRC LGALS1 TNFRSF17 BIN2 CD79B CNOT2 JCHAIN STAT6 BTG1 CD52 AIFM2 FOSB DUSP1 XBP1 POU2AF1 GNAI2 LILRB4 GAPDH RPN2 CD86 CD40 YBX3 RIPOR2 IGBP1 ADA SLC7A7 BTLA ITGAE CD63 S100A10 AIM2 LAP3 ITGA4 SELL ANXA5 VSIR TRIB2 IKZF1 CCND2 LAMP1 PDIA4 CD38 PDIA6 LYN VEGFA SELPLG LGALS3 ARL4C ITGB2 IFITM2 LAT2

Column: 41467_2024_45213_MOESM6_ESM.xlsx-BC_G_FlareB_vs_RemB-marker
Genes (84): LAMP1 FCER2 CD72 CD48 LGALS9 BAX SELL FYN CD27 CCL5 DUSP1 RIPOR2 APOBEC3G PDIA6 CD52 VPREB3 IGBP1 RPN2 PAX5 CD24 MYD88 GAPDH CD37 CD44 JUN CD40 IL4R LIPA CD63 CASP5 CD200 LY86 ITGAE MZB1 DOCK8 YBX3 IFITM2 S100A10 VSIR IKZF1 LGALS1 EGR1 MYC FOSB PIK3AP1 DUSP2 JCHAIN BIN2 PIK3IP1 VPS28 ITGB2 BIRC3 LAP3 IRF8 LTB CD69 STAT6 KLRK1 CD79B IL23R GNAI2 RGS1 LAT2 POU2AF1 BTLA APOBEC3C CCR7 CXCR4 CXCR5 CD74 IRF4 JUNB CD22 MS4A1 ANXA5 BTG1 RNASE6 CD79A PTPRC LYN RUNX3 BLK TCL1A BLNK

Column: 41467_2024_45213_MOESM6_ESM.xlsx-BC_G_FlareV_vs_FlareB-marker
Genes (76): BTG1 MS4A1 PIK3IP1 CCR7 CD40 CD79B LGALS9 IFITM2 IL4R FCER2 RPN2 APOBEC3C VPS28 DOCK8 BAX JUNB CD48 LGALS1 MZB1 YBX3 MYC CD63 CD44 LIPA STAT6 POU2AF1 LY86 SELL CXCR4 XBP1 BLNK LYN FYN CD27 JCHAIN IKZF1 CXCR5 ITGAE TCL1A MYD88 RGS1 PIK3AP1 GNAI2 GAPDH RIPOR2 LAT2 IL23R S100A10 VPREB3 RUNX3 CD37 BLK CD72 LAMP1 BIN2 JUN PAX5 CD79A DUSP1 BIRC3 DUSP2 IRF8 LTB IGBP1 APOBEC3G PTPRC CD22 CD24 FOSB ANXA5 CASP5 EGR1 CD69 ITGB2 CD74 CD52

Column: 41467_2024_45213_MOESM6_ESM.xlsx-BC_G_FlareV_vs_RemV-marker
Genes (71): YBX3 MS4A1 IRF8 GNAI2 RGS1 RUNX3 MZB1 BIN2 CD63 ITGAE IL23R APOBEC3G VPS28 CXCR5 JUN CD22 RPN2 PDIA4 GAPDH ANXA5 BIRC3 STAT6 FOSB LY86 CD74 ITGB2 MYC APOBEC3C PIK3IP1 BLNK LAMP1 JCHAIN LTB CD44 DUSP1 LYN IL4R CD52 PTPRC TCL1A CD27 CD24 PIK3AP1 POU2AF1 VPREB3 CXCR4 RIPOR2 FCER2 S100A10 SELL XBP1 CCR7 CD48 BAX LGALS9 IFITM2 JUNB CD79B LAT2 CD37 CASP5 DOCK8 EGR1 BTG1 DUSP2 IGBP1 PAX5 CD79A CD69 LGALS1 CD72

Column: 41467_2024_45213_MOESM6_ESM.xlsx-BC_G_RemV_vs_RemB-marker
Genes (81): CD40 CD24 MS4A1 CD52 BLNK STAT6 LAP3 CCL5 KLRK1 CD69 CASP5 CD48 JUN IRF4 DUSP2 BTLA RIPOR2 GAPDH LTB CD79B CXCR5 FOSB POU2AF1 IFITM2 S100A10 MZB1 CD63 LGALS1 BLK BIRC3 TCL1A SELL ANXA5 DOCK8 PDIA6 IRF8 BAX IGBP1 RPN2 JCHAIN CCR7 CD200 BTG1 LGALS9 PAX5 LYN FCER2 CXCR4 VSIR RUNX3 LY86 IL23R APOBEC3C MYC ITGB2 CD79A LAMP1 APOBEC3G VPS28 VPREB3 DUSP1 PIK3AP1 BIN2 CD44 PTPRC CD74 ITGAE CD27 PDIA4 RNASE6 JUNB RGS1 IL4R PIK3IP1 LAT2 GNAI2 CD22 CD72 EGR1 CD37 YBX3

Column: 41467_2024_45213_MOESM6_ESM.xlsx-BC_H_FlareB_vs_RemB-marker
Genes (108): BCL6 TNFRSF13C CD27 RPN2 IRF4 RGS1 IFNGR1 BLNK STAT6 LGALS1 LTB BIRC3 FYN NCR3 CD1C EGR1 LAP3 FOXP1 BTG1 CD37 IKZF1 TNF MZB1 PDIA6 DOCK8 FCER2 CD48 LAMP1 CD40 APOBEC3C STAT3 JUN CD24 ANXA5 SLC7A7 CXCR4 TRIB2 MYC ENTPD1 VPS28 LYN POU2AF1 DUSP2 CD79B LIPA NKG7 IFITM2 CD86 CD44 RUNX3 EBF1 APOBEC3G GAPDH IL23R TBX21 CD74 CXCR5 SELL PTPRC JCHAIN CASP5 BAX FTH1 MYO18A RIPOR2 TNFSF13 CD72 LGALS9 VNN2 IRF8 STAT5A LY86 ITGB2 COPG1 BLK MYD88 ITGAX ITGAE GNAI2 CD79A BCL2A1 IFITM3 CXCR3 CD63 VSIR CD52 S100A10 YBX3 CD22 NIBAN3 ITGA4 PIK3AP1 DUSP1 XBP1 MS4A1 IL4R LAT2 IGBP1 IL2RB PIK3IP1 CD69 ATF6B TCL1A PAX5 FOSB JUNB BIN2 ARL4C

Column: 41467_2024_45213_MOESM6_ESM.xlsx-BC_H_FlareV_vs_FlareB-marker
Genes (108): S100A10 IFITM3 RPN2 LAMP1 PIK3IP1 CCL5 CD24 TBX21 FCER2 TCL1A IL4R IL23R IRF4 ITGAX VSIR ARL4C XBP1 LY86 YBX3 IRF8 MZB1 FOXP1 BTLA BCL2A1 CXCR3 LGALS1 BCL2 LYN JUN RGS1 CD79A DUSP1 LIPA SLC7A7 IGBP1 CD48 EGR1 NIBAN3 CD86 ITGB2 APOBEC3C RIPOR2 PIK3AP1 ITGAE CD69 JUNB SELL LGALS9 BIRC3 STAT3 MYC CD72 BIN2 DOCK8 BTG1 MYD88 CBLB IKZF1 CD37 PCNA PDIA6 ENTPD1 FYN LTB CD27 MYO18A CD22 TRIB2 TNFRSF13C ITGA4 CTSD GNAI2 CASP5 BLNK ANXA5 VPREB3 POU2AF1 VNN2 IFITM2 DUSP2 MS4A1 TNFSF13 CD44 TNF CD1C ATF6B CD63 LAP3 CXCR4 NCR3 CD52 BAX BLK GAPDH IFNGR1 CXCR5 STAT6 VPS28 CD79B PAX5 FOSB PTPRC RUNX3 LAT2 CD74 JCHAIN CD40 APOBEC3G

Column: 41467_2024_45213_MOESM6_ESM.xlsx-BC_H_FlareV_vs_RemV-marker
Genes (110): BIN2 CD52 CD37 FCER2 PTPRC CD63 DOCK8 BCL2 LY86 ITGA4 FOXP1 AIM2 CD22 VPS28 RUNX3 LIPA JCHAIN BIRC3 IRF8 ENTPD1 CD48 CD1C MYO18A BLNK CD79B ITGAX IFITM3 CD86 ITGB2 TNF NCR3 MYC CD44 BTG1 PDIA6 FOSB BCL2A1 CD79A CBLB IKZF1 RGS1 IL23R IL2RB MYD88 APOBEC3C VNN2 LGALS9 SELL ITGAE CXCR4 STAT3 GAPDH PAX5 CASP5 CD27 ATF6B LAT2 LYN CXCR5 CD69 XBP1 IL4R TNFRSF13C LGALS1 IFITM2 BTLA EGR1 BLK DUSP1 PCNA CXCR3 VSIR CTSD ARL4C TBX21 CD72 TRIB2 LAMP1 FYN JUN YBX3 CD24 CCL5 BAX LAP3 RPN2 IGBP1 SLC7A7 GNAI2 VPREB3 APOBEC3G TCL1A MS4A1 POU2AF1 NIBAN3 CD40 CD74 EGR3 STAT6 IFNGR1 LTB MZB1 IRF4 RIPOR2 ANXA5 PIK3AP1 S100A10 JUNB DUSP2 PIK3IP1

Column: 41467_2024_45213_MOESM6_ESM.xlsx-BC_H_RemV_vs_RemB-marker
Genes (100): DUSP1 BTG1 LYN RGS1 RPN2 TNF BTLA CD22 ENTPD1 EBF1 TBX21 IL2RB GAPDH ITGAE CASP5 MYD88 BCL2A1 CD79B LTB CBLB SELL APOBEC3G LY86 CD24 JUN BCL6 IGBP1 VSIR CXCR5 ITGB2 BLK IL23R GNAI2 APOBEC3C EGR3 CD79A YBX3 CD40 CD72 MYO18A VPS28 ANXA5 PDIA6 CD63 MS4A1 IKZF1 EGR1 POU2AF1 CD1C FOSB BIRC3 LAT2 NIBAN3 CD52 BLNK MYC CD69 VNN2 LGALS9 XBP1 CD74 S100A10 AIM2 ATF6B CD37 CD86 CXCR4 DOCK8 LIPA PTPRC DUSP2 BIN2 STAT5A CD44 ITGA4 CD48 JUNB PAX5 CD27 SLC7A7 PIK3AP1 IL4R RIPOR2 VPREB3 LAMP1 ITGAX COPG1 IFITM2 NKG7 PIK3IP1 STAT6 FTH1 FOXP1 BAX MZB1 LGALS1 RUNX3 FYN IRF8 IFITM3

Column: 41467_2024_45213_MOESM6_ESM.xlsx-BC_I_FlareB_vs_RemB-marker
Genes (106): STAT5A LGALS3 CD40 RIPOR2 CYB5B DUSP2 IL4R ITGB2 SELL FCER2 AIM2 IKZF1 LIPA FOSB POU2AF1 EGR1 CD22 TCF7 FAS ENTPD1 RGS1 IGBP1 CD70 BLNK NT5E DUSP1 VSIR PDIA6 CD69 CD79B CD44 GAPDH CD48 IFITM3 CCL5 ATF6B IL23R PIK3IP1 CXCR4 CD24 ITGAX PTPRC DOCK8 IRF4 JCHAIN CD63 VPS28 MYC LGALS1 STAT3 TRIB2 CD27 GNAI2 PIK3AP1 LAMP1 PASK BCL2A1 RUNX3 CASP5 CD37 MYD88 BIN2 ANXA5 PAX5 RPN2 JUNB BCL2 BTLA TNFRSF13C PCNA CD79A CD74 STAT6 IFITM2 NCOR2 BAX MZB1 LAP3 CCR7 CNOT2 CR2 BLK ITGAE ITGA4 LTB CXCR5 LYN MYO18A LY86 MS4A1 CD52 JUN APOBEC3C CD86 BTG1 IRF8 LAT2 RNASE6 BIRC3 XBP1 ARL4C S100A10 ITGAM APOBEC3G LGALS9 VPREB3

Column: 41467_2024_45213_MOESM6_ESM.xlsx-BC_I_FlareV_vs_FlareB-marker
Genes (107): LAP3 CYB5B BLNK LY86 GAPDH CD40 ITGB2 IFITM2 LGALS3 APOBEC3C JCHAIN CD52 NCOR2 IFITM3 BCL2A1 LGALS9 KDELR1 TCF4 LIPA FOSB JUNB CXCR5 IL23R CD44 PAX5 CD74 AIM2 CD70 CXCR4 BIRC3 BLK CXCR3 LAT2 S100A10 LAMP1 PASK DUSP1 JUN STAT5A CCL5 ATF6B CD27 RUNX3 EGR1 NCR3 IRF4 LYN CD79A APOBEC3G DOCK8 GNAI2 FAS CD79B LGALS1 SELL CD48 ITGA4 PIK3IP1 CD24 ITGAM MZB1 ENTPD1 PIK3AP1 TNFRSF13C VPS28 CD22 MYC CASP5 MYD88 XBP1 PTPRC TRIB2 POU2AF1 LTB CNOT2 ANXA5 BTLA BCL2 CD69 PDIA6 CR2 BTG1 ITGAE RGS1 CD63 NT5E VPREB3 CD86 BIN2 IKZF1 CD37 PCNA STAT3 MS4A1 FCER2 IGBP1 VSIR IL4R ARL4C IRF8 DUSP2 RPN2 STAT6 MYO18A RIPOR2 BAX ITGAX

Column: 41467_2024_45213_MOESM6_ESM.xlsx-BC_I_FlareV_vs_RemV-marker
Genes (102): IFITM3 STAT5A APOBEC3C RIPOR2 FYN JUN BLNK CR2 ITGB2 MZB1 CD79B ATF6B CD69 RUNX3 POU2AF1 IFITM2 VSIR CD74 CCR7 APOBEC3G VPREB3 CD86 FAS SELL DUSP1 CD79A LTB PDIA4 LAP3 MS4A1 BIN2 NCR3 IKZF1 ITGAX EGR1 PIK3AP1 GNAI2 LAMP1 CD63 CNOT2 LY86 CD37 CYB5B PTPRC ITGAM NT5E STAT6 ITGAE FCER2 TCF4 CXCR4 RPN2 CD70 JCHAIN CD27 IRF4 PAX5 S100A10 CD24 TRIB2 KDELR1 GAPDH IGBP1 ANXA5 MYC CD48 LAT2 MYO18A TNFRSF13C MYD88 NCOR2 IL23R CCL5 DUSP2 PIK3IP1 IRF8 BLK ADA LGALS1 JUNB CXCR5 ITGA4 AIM2 IL4R CXCR3 BCL2A1 LGALS3 CD52 PDIA6 BTG1 BAX CD44 RGS1 DOCK8 LYN CD40 CD22 CASP5 FOSB BIRC3 XBP1 VPS28

Column: 41467_2024_45213_MOESM6_ESM.xlsx-BC_I_RemV_vs_RemB-marker
Genes (105): LY86 FCER2 ITGAE IRF4 RNASE6 BLNK RPN2 GAPDH LTB PASK CR2 TCF7 MYD88 ENTPD1 CD37 VSIR NCOR2 IFITM3 IKZF1 POU2AF1 LGALS1 PTPRC RIPOR2 MZB1 LAT2 AIM2 IGBP1 CD40 PDIA6 CCL5 CD48 CD63 FOSB DOCK8 IL23R CD24 DUSP1 LIPA ITGB2 S100A10 CD79B GNAI2 XBP1 BLK ANXA5 BIN2 PAX5 CD52 EGR1 ITGAX APOBEC3C IRF8 IFITM2 MYO18A RUNX3 ATF6B JUNB FYN PCNA PIK3IP1 FAS ITGA4 NT5E LGALS3 RGS1 ADA BCL2A1 CYB5B CXCR5 VPREB3 ITGAM BAX TNFRSF13C JCHAIN STAT5A CD70 CXCR4 CD27 CD74 STAT3 LAMP1 VPS28 CD22 CD86 CD79A MYC MS4A1 JUN STAT6 LGALS9 SELL PIK3AP1 LYN CNOT2 PDIA4 CCR7 TRIB2 CASP5 CD69 DUSP2 CD44 BTG1 APOBEC3G BIRC3 LAP3

Column: 41467_2024_45213_MOESM6_ESM.xlsx-BC_J_FlareB_vs_RemB-marker
Genes (144): CD79B YBX3 ITGAM MYC IFITM2 LILRB4 ITGAX FOSB LTB GAPDH AIM2 JCHAIN IL2RB BIN2 CD44 PDIA6 IFITM3 LAMP1 TNFRSF17 JUN PDIA4 POU2AF1 AIFM2 UBE2C CCR9 SLC7A7 IRF4 GIMAP2 IFNGR1 PTPRC CD22 IL4R CD70 RNASE6 CASP5 TLR9 BTG1 MCM4 JUNB CD52 NAMPT TNFSF10 LAT2 PAX5 VPREB3 S100A10 CD300A CXCR5 NCOR2 MYO18A BYSL TOP2A COPG1 TMEM97 FAS RPN2 CD40 MS4A1 LGALS3 FOXO1 APOBEC3C PRDM1 CD69 BIRC3 ITGB2 ADA VPS28 CD9 TYMS GNAI2 RUNX3 ARL4C ANXA5 IL15RA LYN ENTPD1 CXCL5 ITGAE CYB5B MCM2 IL23R STAT5A STAT6 BLK CCL5 PIK3IP1 NINJ2 CD86 CD74 DUSP2 EGR1 LY86 DUSP1 BAX CCND2 AURKB ATF6B APOBEC3G MYD88 PCNA CD63 CXCR4 CTSD MKI67 GAB2 LIPA CD1C HMMR LGALS9 CD37 LGALS1 VSIR NT5E RGS1 IL12A FCER2 RIPOR2 BTLA IL12RB1 CD38 PCLAF CD48 ELMO2 IKZF1 CNOT2 CD79A PIK3AP1 CD27 LAP3 TRIB2 DOCK8 IRF8 STAT3 SELL KDELR1 ITGA4 SELPLG IGBP1 MZB1 PTTG2 XBP1 PASK CXCR3 BLNK

Column: 41467_2024_45213_MOESM6_ESM.xlsx-BC_J_FlareV_vs_FlareB-marker
Genes (143): AIFM2 AURKB IGBP1 PASK ARL4C CD9 RNASE6 IRF8 RPN2 MS4A1 GIMAP2 HMMR LGALS9 IRF4 CCR2 CCL5 PRDM1 ITGAE CXCR3 EGR1 IL12A IFNGR1 ATF6B VPREB3 NAMPT TNFSF10 IKZF1 CCND2 STAT6 FAS PTTG2 CXCR4 CD69 CD1C LGALS3 CD86 CD24 ELMO2 MYO18A POU2AF1 TRIB2 PDIA4 BLNK CXCR5 CD74 CNOT2 RIPOR2 GNAI2 MYC LYN CD38 MCM2 ENTPD1 IL2RB BLK CD52 DOCK8 CD27 CD22 BIN2 RUNX3 IL4R CD79A BTG1 ADA S100A10 AIM2 ANXA5 CD40 BAX PCNA SELL CD44 FOSB JUNB MZB1 IL23R LIPA PDIA6 UBE2C SELPLG JCHAIN PIK3AP1 GAB2 JUN MYD88 CD63 TMEM97 BYSL LY86 CD79B VPS28 IL12RB1 APOBEC3G TOP2A RGS1 TCF4 FOXO1 ITGA4 APOBEC3C XBP1 PCLAF BTLA LAMP1 CD70 SLC7A7 CTSD LAT2 NINJ2 VSIR DUSP2 IFITM2 KDELR1 NCOR2 ITGAM ITGB2 TYMS BIRC3 TNFRSF17 FCER2 STAT3 MKI67 CD37 LTB YBX3 CD300A LAP3 CYB5B STAT5A CASP5 LILRB4 MCM4 COPG1 PAX5 PTPRC CXCL5 CD48 GAPDH IL15RA LGALS1 DUSP1 IFITM3 ITGAX

Column: 41467_2024_45213_MOESM6_ESM.xlsx-BC_J_FlareV_vs_RemV-marker
Genes (143): CCL5 AIFM2 CD79A PASK ATF6B CD79B MYC HMMR ELMO2 TOP2A ENTPD1 LYN TNFRSF17 UBE2C GAPDH CD300A CASP5 TNFSF10 JCHAIN IL12A BLK DOCK8 BTLA SELPLG LGALS1 CD44 STAT3 KDELR1 MCM2 PIK3AP1 CD52 PAX5 IL32 CD27 CXCR5 ITGB2 MS4A1 S100A10 RGS1 FTH1 NAMPT IL23R IKZF1 PDIA6 FCER2 CD40 CXCL5 CD74 PCNA BLNK GAB2 ITGA4 JUN MZB1 STAT5A CTSD MYO18A CD37 CXCR3 ITGAX ITGAE CD69 CD38 IFITM3 APOBEC3G LGALS9 CCND2 CD70 RPN2 IL2RB FAS POU2AF1 PRDM1 VPS28 BYSL IRF8 PCLAF PDIA4 LGALS3 RNASE6 LAT2 SELL ANXA5 IL15RA CYB5B ADA TCF4 CD22 RIPOR2 RUNX3 YBX3 SLC7A7 FOXO1 ARL4C GIMAP2 IL12RB1 LIPA MCM4 VSIR IGBP1 MYD88 AIM2 CD48 AURKB TYMS CD63 VPREB3 PTTG2 CD3E TMEM97 COPG1 BAX BIN2 DUSP2 GNAI2 MKI67 IFITM2 LILRB4 BTG1 CCR2 LY86 NCOR2 FOSB APOBEC3C LAMP1 CCR9 CD86 CD24 LTB DUSP1 ITGAM IFNGR1 CXCR4 XBP1 LAP3 STAT6 TRIB2 BIRC3 PTPRC CNOT2 IRF4 JUNB EGR1
